Paper: PMC11654619
Gene lists read by software from the paper's tables and supplementary files (Rummagene). Names were converted to human gene symbols, whatever the organism studied; row order is not kept.

Column: ohpd-18-3-543.nxml-Table_2-Group
Genes (6): NEFL, TF, AQP1, ZC3H12D, SSB, NFASC
